Paper: PMC5833756
Source: Rummagene, which extracts columns of genes from supplementary tables. Genes are given as human symbols even where the study used another organism, and not in the table's order.

Column: 41419_2017_Article_104.nxml--Symbol
Caption: Out of a total of 9**4**  Effect of the ruthenium complex with xanthoxylin (RCX) in gene expression of HepG2 cellsGenes up-regulatedAKT2BCAR1BCL2BCL2L11BRAFCCND1CCND3CDC42CDK4CDKN2ACRKDVL1E2F1EGFRELK1ERBB2FASFGF2FYNFZD1HRASIGF1ITGA2BJUNKRASMAP2K1MAPK1MAPK14MDM2MYCNFKB1NFKB2PTK2RAF1RELASHC1SMAD4SOS1TCF3VEGFAGenes down-regulatedCDKN1BTP53
Genes (42): AKT2, BCAR1, BCL2, BCL2L11, BRAF, CCND1, CCND3, CDC42, CDK4, CDKN1B, CDKN2A, CRK, DVL1, E2F1, EGFR, ELK1, ERBB2, FAS, FGF2, FYN, FZD1, HRAS, IGF1, ITGA2B, JUN, KRAS, MAP2K1, MAPK1, MAPK14, MDM2, MYC, NFKB1, NFKB2, PTK2, RAF1, RELA, SHC1, SMAD4, SOS1, TCF3, TP53, VEGFA
